Source: Rummagene, which extracts columns of genes from supplementary tables. Genes are given as human symbols even where the study used another organism, and not in the table's order.

Genes (21): CD36 TNF ITGAX CD14 CD4 MTOR PKM ITGAM SLC2A1 PPARGC1A CD86 MRC1 IFNG NCAM1 CPT1A CD19 B3GAT1 CD68 CCR7 PTPRC CD8A
Column: Table2.docx-0-Symbol_and_Mass

Paper: PMC12521218
